Paper: PMC4054973
Source: Rummagene, which extracts columns of genes from supplementary tables. Genes are given as human symbols even where the study used another organism, and not in the table's order.

Column: ARTHRITIS2014-812678.nxml--Biological_process
Caption: experiments to confirm the differential expression of selected genes. The results are listed in **Table 2**  Differential expression detected by microarray and real time RT-PCR*RunX2ENPP1BGLAPPTNCTCGSRGN
Genes (30): GLI2 ADRB2 FGF9 PTN PTHLH MEF2C BMP6 AXIN2 TGFB3 ENPP1 TGFB2 BGLAP EGFR TGFB1 COL13A1 TWIST2 BMP4 SRGN BMPR1B PTGER4 TNFRSF11A GNAS RUNX2 CCN2 TUFT1 SORT1 FOXC1 ANKH CHRDL1 CDK6
